Paper: PMC7058923
Gene lists read by software from the paper's tables and supplementary files (Rummagene). Names were converted to human gene symbols, whatever the organism studied; row order is not kept.

Column: main.nxml--Level_of_the_hyper-intensive_signal_change
Caption: the paraplegics' patients recovered from AIS score D to E during this study (see **Table 1**)  Demographic and clinical information of the spinal cord injury patientsC5C6C7noneC4anatomical level of the hyper-intensive signal changeT6T8T5T4T11T7
Genes (7): C4A, C5, C6, C7, CD1A, CD2, CD4
